Gene lists read by software from the paper's tables and supplementary files (Rummagene). Names were converted to human gene symbols, whatever the organism studied; row order is not kept.

Genes (5): ARID1A TERT GRIN2A TP53 RB1
Column: CRIPA2025-9068792.nxml-Table_2-Biologically_relevant_genomic_variants_somatic

Paper: PMC12393931
